Paper: PMC5030091
Source: Rummagene, which extracts columns of genes from supplementary tables. Genes are given as human symbols even where the study used another organism, and not in the table's order.

Column: elife-15593-supp1.xlsx-Feuil1-Unnamed_2
Caption: Green PCR Master Mix (Applied Biosystems). Primer sequences used for RT-q-PCR are listed in **Supplementary file 1**  List of primers used for RT-q-PCR analyses and ChIP assays.DOI: http://dx.doi.org/10.7554/eLife.15593.018
Genes (13): MYF5, HES4, ANKRD1, RPS17, MYOG, CCN1, CCN2, GAPDH, JAG2, HEYL, PAX7, MYOD1, HES5
